Paper: PMC11657124
Gene lists read by software from the paper's tables and supplementary files (Rummagene). Names were converted to human gene symbols, whatever the organism studied; row order is not kept.

Column: 13020_2024_1045_MOESM1_ESM.docx-3-Features
Genes (8): ATP5PF, F10, F2, F3, F5, F7, F8, F9
